Gene lists read by software from the paper's tables and supplementary files (Rummagene). Names were converted to human gene symbols, whatever the organism studied; row order is not kept.

Genes (6): LAMP3, CD8A, CD68, CD274, FOXP3, CD163
Column: atm-12-04-78.nxml-Table_2-IHC_stain

Paper: PMC11304425
